Gene lists read by software from the paper's tables and supplementary files (Rummagene). Names were converted to human gene symbols, whatever the organism studied; row order is not kept.

Genes (205): GTF3C5, PRIM1, DNAJB1, ASXL2, DHRS13, BCL7C, DIPK1B, NDC80, MRPL38, PRPF31, UBALD2, LRRC10B, LRRC36, DTYMK, IFT22, EMC9, H3-3A, TOE1, FEN1, ZNF584, PRRG4, TLCD1, GSTP1, RPS6KA4, TOR3A, ETV4, PTPA, CDK5, DCTPP1, CFAP61, MEPE, EFNB3, ADAT3, DCAF12, TUBB4B, MRPL30, MRPL37, FBXW5, LAD1, PAQR6, RNF123, GPR137, FADS1, TSEN34, FIZ1, SLC43A3, RASGEF1C, H2AX, SELENOI, ZFP3, DTD1, SCNN1G, MYORG, RELT, WRAP53, E2F1, PIGO, PAFAH1B3, EFNA3, TMEM53, P2RY2, ERI3, KIF24, HNRNPUL2, DCAF11, TIMM23, FAM20B, TCEANC2, SDE2, NTMT1, ZMYND10, ELP5, EIPR1, TMEM9, POFUT4, MRPS16, FANCG, SSNA1, CHCHD3, RNF14, STOML2, ZC3H18, ZNF800, MRPL14, ATP6V0B, QSOX2, NDUFAF3, DRC1, NAA38, FOXA2, SSX2IP, RABL6, ENO3, FOXJ1, SNRPG, PLPP2, KLHL27, PHF23, PASK, PPP2R5D, PMPCA, PCK2, SURF6, ISCA1, SRP9, ZNF442, FDPS, CCDC124, UBE2S, ANKRD18A, NUDT17, TMEM203, GTPBP3, DHRS4, TMEM79, SPRR1A, TGIF1, POLA2, TUBG1, KRTAP5-8, APEH, KIR2DL4, SNRPB, IPO9, FLT4, G6PC3, PLK1, BPIFB2, UBXN10, DNAH14, ANO8, HSP90AB1, HOXB8, CLPTM1, EEF2KMT, SLC25A11, HYAL3, FLAD1, MLH1, ATRIP, ALDH3B2, UBAC1, C3orf62, ARHGDIA, NME6, RHBDD2, TTC13, SET, DIAPH1, PTGES3, HPDL, METTL4, NKPD1, PITPNM1, LARP4, NR2C2AP, PSMB6, TAOK2, PAXX, AGPAT2, NDUFS8, TBCD, COPE, MCM2, TMEM141, HBQ1, GRK2, SURF4, KLHDC9, MAD2L1, CDCA5, ASF1B, MST1R, EIF4A1, MBOAT7, LONP1, CFAP184, ARTN, DOLPP1, UQCRC1, LRRC4, CYB5D1, UNC93B1, CBX4, SCNN1B, VCP, CBX2, SURF1, TREX1, CDH24, SURF2, MYL12B, MAPK9, CHCHD1, CRK, RTN4RL2, SLC3A2, ZBTB39, SMCHD1, MAN1B1, SAC3D1, MAD2L1BP, MRPS18A, PITPNA, ADAM15
Column: CIN-Suppl.6-2014-035-s005.xlsx-GSE9891_Ovarian-Unnamed_2
Caption: oncogenes and 1196 tumor suppressors performed using Ingenuity Pathway Analysis (Ingenuity Systems, www.ingenuity.com); see **Supplementary File 6**  Additional file 6. Pathway analysis of the selected genes using Ingenuity Pathway Analysis

Genes (685): ARFGEF3, MED13, RPL31, TFAM, CD24, NARS2, NUP210L, B3GAT1, SRPK2, DISP2, PPM1D, RGPD4, CHST9, COG2, SLC1A1, CEP126, DYNLT2, DMRTC1, OCLN, TSHZ1, SELENOO, ZBED4, CRMP1, ANKRD10, INTS2, SCFD1, SPATA7, NEGR1, CDC5L, BRD7, MLLT3, FOCAD, ABCG2, DYNC1I1, SUSD5, BBS10, RPS6, ITPK1, SLC25A27, PTCD2, CDH9, KLHL13, CELF3, ATF7IP, ZNF594, MAGEE1, SIRT4, MTAP, KCTD16, REC8, OR4F16, GOLGA6L2, SLAIN1, TTC32, MAPK12, ANKRA2, KDM3B, SLITRK4, KCNJ10, PLPPR1, PCDHA3, MARCKSL1, NIPA1, ST8SIA3, WDR5B, DNAJA2, GLCCI1, PTGR3, ZFP3, RING1, GRHL1, JADE1, GLUD1, TXNL1, PTPN2, DNASE1L3, PIGM, TCEAL8, UNC79, CADPS, NIN, P2RX5, RPL18, SERPINA10, ZBTB22, EVPLL, FBXL3, NELFA, NR3C1, ORC3, EDIL3, SAMD11, POLR3B, RIIAD1, GPSM2, ZDHHC17, NOL4, SERINC1, NRG2, CDK8, MACROD2, CRYL1, GLIS1, TMEFF1, ALDH6A1, COX8A, CDYL, SLC29A3, SULF2, RPL36AL, NAP1L5, BRMS1L, PLCL2, POGZ, EML5, VPS52, HACL1, ZMAT1, API5, RALGAPA1, ASXL3, MTMR6, IGIP, NOL7, TFAP4, LMO3, SLC25A41, ADGRL3, NOS1, FLRT1, MXD4, METTL3, SLC2A11, FCHO2, TAF1D, ERMARD, MORF4L2, FAM181B, CEP85L, NDUFS3, SDHAF2, NF1, FABP4, TBP, FUNDC2, CCDC178, LIAS, INTS14, RFX5, HECA, SH2D3A, SH3BGRL, ZNF24, ZSCAN31, TRDMT1, GAB2, HDAC10, UNC80, ARV1, DELE1, PPM1L, STAG2, TAGLN3, C2orf80, ELAVL2, AMER2, RFX3, ABHD13, VPS53, ZNF500, DVL2, SUPT16H, BBS2, BTD, ZZEF1, TUBGCP5, MAGEL2, BEX1, ZFAND1, EIF5B, NXPH1, VCAN, TERF2IP, REEP2, RMP64, PCDHA1, AMPH, RIC8B, DCTN6, RPS20, HNRNPH2, BAZ2B, RAB2B, SPPL3, KLF12, CHST3, MINDY3, SH3D19, RHOT1, SAP18, NACA, MEIS2, NUDT21, HMGN5, BTF3, ZDHHC20, ARMC8, IL17D, ZFP69, PURG, STOX2, PXK, ANKRD28, RSPO1, SNX27, GDF11, EXO5, KIFAP3, NSUN6, HSD17B12, ELP5, RPL23, CREB3L4, NUP88, TBC1D30, PON1, MGRN1, GIN1, USP44, SIM2, DENND4A, BRWD3, KIF5C, RPS6KA6, CBR4, MYCBP2, ZNF572, TCP10L, DCAF12L2, CPSF7, TSLIG3B, NUP58, FOXN3, ONECUT2, PKNOX2, EXOG, PIKFYVE, ARMC1, XIAP, RPS27, OLIG2, RXRB, CDKN1B, DNER, CLIC5, EEF1A1, ZBTB10, MRPS28, SYNJ1, LIN52, JAK2, ASPSCR1, RGPD5, PID1, BANF2, SNRPN, MOAP1, USP35, PRKD1, POLR3GL, AARS1, TDRKH, DIP2B, UBE2D1, RRAGA, DROSHA, TRIM67, SUZ12, C1QTNF4, STXBP6, SPHKAP, MACROD1, MACO1, EIF3F, SET, FAM120B, ADRA1A, SUPT3H, DMXL1, ACVR2B, SAPCD2, LRRC20, NALF1, PTBP2, SCN3A, FSD1L, ASF1A, RCL1, COMMD6, MOB3B, ZCCHC18, PPP1R12A, CLGN, NKAPL, CRYGA, FKTN, TTC13, ST13, FEZ1, MOV10L1, CLCN3, TRAPPC9, CHD8, RAB11FIP4, FAM13C, SIAH1, OTOGL, LRRTM2, MRPL30, MYLIP, HGS, WBP11, RPL19, CDH10, USP6, FAM8A1, BASP1, FAR1, ZNF827, ZNF407, SCN2A, NKD1, CISD1, FBXL2, NOA1, TADA2B, TMEM268, GRIN3A, ACTR5, ZMYM2, CASD1, PSME3IP1, SGPL1, ZSWIM5, CEP83, SLC44A5, LIX1L, ZMAT2, SYN1, BEX3, RELN, CYS1, RPL26, TCEAL2, CDC37L1, NEURL4, KIAA0232, TCP11L2, RIOK1, CCDC142, KIAA1755, TCEAL1, DYRK2, ZSWIM8, ACAD8, TBC1D5, MAPRE2, GLUD2, NAA40, SLC44A1, NEBL, ARMCX3, FHIT, PLA2G7, TBC1D14, RCOR2, ARHGAP24, PLA2G12A, MNAT1, PCDHA9, FAM171A1, CSRNP3, ZSCAN26, PPP1R9A, TCEAL3, CCDC17, AFF3, RPL5, NEXMIF, SENP2, PPFIA2, SNX22, APPL2, ZNF844, SIRT5, RPP14, AP4S1, RNF139, TMSB15A, RLIM, GFOD1, B4GALT6, TEFM, PCDHA5, AKAP3, NEK1, LEPROTL1, FAM177A1, TTC31, FAM135B, LUZP2, TBC1D32, MRPL57, RNF113A, MACIR, CDKN2B, TEK, OLIG1, HERC1, CLDN14, NUDT10, IFNA10, PDCD7, JARID2, ATP8A2, RPL37A, BEX4, BRD1, C11orf96, TRAPPC2, GEMIN8, NMT2, GPS1, VPS26B, TDRD6, SYBU, ZMYND8, SNX16, CHGA, SPIRE1, NUDT11, KCNJ9, GRIA3, ELP3, SALL2, DAPK2, GSTT2, REV1, LEMD3, LYRM4, MON1B, SLC16A14, DCXR, MBIP, DPP6, TRDN, CDKN2A, PPM1K, RABEP1, ABHD18, NOB1, MADD, LMOD1, KLHL15, HMBOX1, ENPP4, TOX4, ANK3, LRRC4C, RNF20, FAM13A, TCEAL4, C2orf15, COL11A2, MYOM1, SMCR8, DCAF8, FTO, SYNE3, SETD6, TUBGCP6, GATAD2B, MAPK10, RGL2, CORO7, GLIS2, ARL5B, RPLP0, INO80B, C12orf43, SIX4, RPL9, TXNIP, ZNF622, CCDC66, ARMCX4, MCF2, PEA15, CCDC6, TENT4B, SELL, CGN, TMEM212, GRIP1, SYT16, CCDC144A, SCEL, RPL17, MKRN3, REPS1, RAC3, PLAA, UPB1, NKRF, CASK, TCF4, KCNK10, SYT6, CAND1, PHYHIPL, HAPLN1, ARL5A, HSF2, ZNF397, KLHL9, MTERF2, GABARAP, AP3S2, VTA1, CBLN2, TMEM161B, WASF3, PPP2R5D, GPR19, NOVA1, ZNF765, PPP2R3C, THEM4, SIRT3, UQCRB, MAP2, GABARAPL2, MRPL50, STMN4, METTL6, ANKHD1, DLL1, VN1R4, MAP3K13, SOX3, HECTD1, NAXD, NDUFB9, NETO1, NR2C1, EPC2, HACD3, HDIP1, RERGL, CLASP2, ELAVL4, SLC16A9, GNG2, HNRNPA1, PCDHA2, HEY1, TOX3, AGO4, THYN1, PDE3B, CACNB2, PODN, ATL1, RALYL, KIF13A, TCF7L1, ZNF704, CELF1, SLC49A4, CPE, APOOL, MRFAP1L1, GNAO1, OTUB1, DHX35, RBM39, PGAP4, UBE3A, MTSS2, MYO16, AKTIP, CRADD, PDK4, RBL2, ELF2, COA5, RPS6KL1, LDOC1, CDH18, PIGZ, PLP1, MTSS1, VPS33B, ZNF770, MLLT10, OMG, COLQ, RBM8A, KCNH7, NOP9, FAT3, EPPIN, MRFAP1, RAB9B, PAG1, GMPR2, FOXO3, RCCD1, BCAS3, HADH, ZNF711, RAB40A, STAM, SCYL3, TOMM20, BPI, GABRB3, ZBTB8B, CEP295, LHFPL3, TMCO6, TCEANC, VEZT, RPSA, KMT2E, MAP4K4, FBXO45, ATG12, KCNA6, KCTD15, YLPM1, PON3, PLN, ABHD6, LIN7C, EIF4EBP2, ARMCX1, HSPA9, CABP1, MYCL, HTRA2, CERS5, TARP, GDI2, GLRX5, HSP90AB1, ZNF609, SMN1, C1orf198, PCSK2, CASQ1, WSCD2, DSTN, INSM2, KBTBD4, CHD9, PURA, ANKH, NDN, LRRC37B, CD200, ZKSCAN8, FAM193A, KHDRBS3, PRKACB, KLHDC3, MORC3, ESYT3, CDH22, GP1BA, SNX1, OSBPL8, SETD7, NAP1L2, TTC17
Column: CIN-Suppl.6-2014-035-s005.xlsx-GSE16011_Glioma-Unnamed_2

Genes (54): LTK, SFSWAP, FXR2, BOLL, KIFC1, FRRS1, SP7, LGI4, CDK19, CABS1, GRIN1, DDB1, HFM1, NME8, BTN2A1, PCSK6, CTNNA2, DPH2, FABP1, MLLT6, DUS3L, ACIN1, PRTG, CRYGS, DTWD2, NOS1, KNG1, RPAP1, FANCM, TMEM88, SAMD1, TECTB, PLGLB2, ZCCHC3, MLEC, GPAM, GCN1, MTARC1, PAG1, GFRA3, SPPL2B, ZNF704, PITPNM1, AAAS, CYB5D1, SSRP1, TMEM260, SPEN, PRSS16, IL22, CFAP184, ATP1B2, CEP290, SPMIP2
Column: CIN-Suppl.6-2014-035-s005.xlsx-GSE17538_Colon-Unnamed_2

Genes (23): NUP214, CFD, ANK3, MIS12, TMEM220, HAS3, MAB21L2, DMXL1, USP32, TET2, DNAJB14, CHIC1, SCARA5, DNASE2, ARGLU1, ZDHHC1, HACD4, CHST7, SLC7A6OS, ZCCHC10, SYK, GJA3, SETX
Column: CIN-Suppl.6-2014-035-s005.xlsx-GSE3141_Lung-Unnamed_2

Genes (106): ANKRD49, HMCN1, ZFP2, JMJD7-PLA2G4B, ARHGEF6, ZNF222, SNCAIP, P2RY12, AHR, CASP4, VEGFD, SLC40A1, CLDN1, SORL1, DMD, CXCL2, ZNF709, ZNF423, TCF4, ZNF540, P3H2, NBEA, CCR2, STEAP1, PPP2R2A, EPC1, TNFRSF19, NBPF1, TFPI, P2RY13, EPHA6, SOSTDC1, ZBTB20, ADRB2, ZNF112, C1orf21, TMEM222, CELF2, CWF19L2, DOK6, FGF2, CLN8, DOCK5, PCDH19, ANTXR2, PLD4, CCDC50, HNRNPH1, CAMTA1, TFIP11, PRR16, NIBAN1, SACS, ZEB1, TM6SF1, SCUBE2, CNN2, ARHGAP45, MAB21L1, TXNIP, CFAP69, LRP6, EIF4B, GLCCI1, F13A1, RGS5, BKGD, PARP4, AASS, CREBL2, OR2F2, P2RY14, CFD, BCL2L2, GNRH1, BBS12, ANKMY2, GPR3, ACVRL1, SCN3B, NEFL, ZNF227, EBF2, PAN2, DST, STEAP2, AZGP1, CCN5, CRYGB, SPATA13, NRN1, MGA, NAP1L3, CNN3, ZNF354C, IGSF10, ALKBH8, ZNF45, GPR18, ZNF25, MAPKBP1, SPART, FIBIN, ZNF226, DUSP16, F3
Column: CIN-Suppl.6-2014-035-s005.xlsx-GSE3494_Breast-Unnamed_2

Genes (150): CSRNP3, ZNF585B, COL20A1, MSANTD2, PLSCR4, PPP1R3C, HOXA3, SNX29, EIF3F, ANGPT1, ITGBL1, BMI1, HGF, MFAP4, MLLT10, OGN, ATP2C1, ZFPM2, WTIP, NBL1, CACNA2D1, TNS3, TPT1, ASPN, ABCA6, OMD, LNPEP, SKIC3, DOCK11, RBMS3, NKX3-2, ZSCAN26, DLC1, COG3, LGR4, SCG2, PDGFD, SIK2, XKR4, ACSS1, CAVIN2, SNX18, LGALS14, ISL1, NALCN, SPATA9, ADH1B, SYNDIG1, ABCA9, GJB2, ABCA8, DPY19L3, ACSL5, COX7A1, CALCOCO1, GLRX, DCN, LAYN, CES1, MSRB3, GHR, TMEM255A, FST, SRSF11, NR2F1, ECM2, ADH1A, CTBP2, DSEL, LY86, ERAP1, WASF2, HNRNPA1L2, SASH1, SPMIP5, ITM2A, PTGER3, ARHGAP15, GYG1, HOXA4, FIBIN, GABARAPL1, GFRA1, ACAD11, MATN3, MTREX, SEMA3C, LPAR4, PMEPA1, COL1A2, PCSK1, CASP4, LUM, ARB2A, SAMD5, ROBO3, C1QTNF7, CEBPA, PEPD, METTL25, SKAP2, RAB22A, SUGT1, CD36, MMP2, ITGA11, HSPA12A, HAND2, NDST4, CAMK2D, ADGRA2, BCHE, F13A1, BMP5, VAPB, PDLIM3, LIX1, TCF7L2, PLS3, DOK6, ELL2, SEC24D, HOXA5, JAKMIP1, GPX8, PARVG, DST, SLC38A9, KCNE4, NOX5, BTAF1, CAST, GLS, NABP1, PLPP1, RSPO2, FTO, NBPF1, MYCBP2, OLR1, AFM, VPS36, NDUFS4, PAF1, DHX29, SLC7A10, ABLIM1, GLYR1, ALPK2, IL17D
Column: CIN-Suppl.6-2014-035-s004.xlsx-GSE9891_Ovarian-Unnamed_2

Genes (872): RAPGEF5, CA13, RIPK1, MITF, F13A1, TXNL4B, PPP1R1C, DMRTA2, CARD6, TMEM86B, KDR, VCAM1, DBI, NHLH2, SLC39A4, AGA, H1-3, SAMD9, AFP, H2BC9, GASK1B, FXYD5, IL6, LRRC69, ANKRD45, OSBPL3, REEP4, ST6GALNAC5, ALPK2, CDK18, SAA1, TARBP2, GNLY, CA3, GDA, SLC45A3, PDCD10, STK3, CXCL8, SKAP2, MYO5B, CD9, FST, MAP3K20, LSP1, S100A11, SLC35D2, EPHX2, BCAP29, GBP5, GADD45A, MMP10, EN1, HHIP, CKLF, MYCBP, EPS8, SCN1B, SYDE1, RNF19A, SH2B3, S100A4, CCDC61, CEP135, BRI3, AK4, WDR35, RAB38, KHNYN, FAM86B1, SLC35D1, FIRRM, LRIG3, TRIP10, SDCBP, GBP2, TRAM1, SEC61G, CPM, DNAH9, HOXD3, THBS4, COL4A5, GSX2, MAB21L1, NFE2L2, LRRC39, IGFBP3, ADGRE1, EEF1AKMT3, TMEM144, NBPF11, BMP2K, FIGNL1, TGM2, KLHL7, HYCC1, MCM4, HS2ST1, SERBP1, SOCS6, CNOT11, PSPH, PHYKPL, SLPI, NEXN, H2AC6, RNASE3, STK39, PLK2, MAGEA2, HYDIN, TYMP, STEAP3, CDRT4, SLFN5, ABCA5, HEATR3, ROBO2, ADAMTS3, CCN1, HELB, CNOT2, GCA, NOCT, TMEM164, AMMECR1, KIAA0040, HMMR, AQP9, CMTM3, HS3ST3B1, PIH1D1, MGARP, AGTR1, VAV1, TMEM248, PRPS2, TLR8, MREG, CAPZB, HOXC6, TBC1D8B, EFCAB3, MYPOP, SUMF1, CDK4, TOMM34, DNAH11, H2AZ1, PLK1, SCNN1B, EPS15, LMAN1, CLCF1, CA12, GBE1, LRAT, MROH1, ALS2CL, CLEC7A, RTN4IP1, HAMP, TOMM40, ATP5MC3, CLU, CXCL14, TTC39A, CHODL, ZNF713, METTL8, TMEM37, STOML1, HOXB2, C8orf48, EPB41L4A, CP, GALNT5, MMP1, HRAS, SGCE, HOXA4, ESM1, HOMER1, PCDH18, HS3ST3A1, EYA4, ASPN, ST18, HOXA1, REM2, MOCOS, BCL10, INSIG2, GSDME, CYTIP, BTN3A2, TMEM167A, PJA2, RPGR, MICOS10, CD37, SERPINB6, CDH2, COBLL1, S100A9, HOXA10, MCOLN2, HOXC10, CNTNAP3B, RBM46, CTSC, EN2, CBX3, ARHGAP42, CCR5, GPR108, MALT1, MDM2, HOXC4, CETN2, CPNE8, HOXA5, MET, ECM2, ZWINT, BMP1, SDAD1, PNOC, ANXA1, PDK1, YAP1, CTSB, ACE, NEDD4L, SDHAF3, FZD3, A2M, POSTN, PON2, BRIP1, HOXC9, LOXL1, RHOJ, CCDC102B, CXCL2, RNF149, EPS8L1, CAPZA2, COPZ2, CCRL2, SSH1, SELENOS, EBF2, GABRA2, HP, ABCD2, POPDC1, PCDHB16, NME7, RARS1, TGFBI, CNTN2, LANCL2, PLA2G2A, MAGEA12, SLC19A3, TRIP12, TMEM119, TEAD2, IDH1, SERPINB9, RPL39L, HOXD10, ZNF18, PRELID1, SYNGR2, SQOR, XK, ZNF395, MRPS17, CDK6, LMF2, MKI67, RNF181, TRPC6, PTPRH, TNFRSF11B, CHRNA1, ANGPT1, ATP1A1, EREG, EXTL3, STAU1, GREM1, SEC16B, ITPRID2, FPGT, RBMS1, CFAP300, ELF4, ARL6IP5, RORB, ABCA8, MRPL52, H4C8, CCDC181, COL14A1, EXOSC9, CCL5, NEIL3, MORC4, HOXA11, PGK2, ZNF662, PPP4R2, FBXO16, POLR1F, ATP1B1, NAAA, LEMD1, OXNAD1, DPH3, LEPROT, H3C6, SDC4, GNG10, NOP16, CDH5, IL17RA, FBXO43, TMCO4, ANGPTL1, CCT6A, DDIT4L, PRRG3, NEK2, MAGEA6, CHRM3, ATG4A, UNG, HOXB6, TMEM165, MGP, DLX1, ENOX2, RTP4, NRDC, PPIA, CAV1, YBX3, RNASE6, ATP5PD, IFITM2, TUBA1C, FBXO4, LRRCC1, CCNJL, CAPSL, AQP1, LPP, ASNS, EXTL2, SLC39A2, CXCL6, TNN, TPGS2, S100A2, SOX9, PSMD14, TYW3, PARP4, CTSD, FAM133B, EPHX3, DCHS2, HHAT, ITGA6, DUSP6, CXCL10, CTBS, TTI1, SH3GLB1, MYH9, EEA1, TXN, BET1, SPINK1, USF2, CAMK2N1, CCDC146, FIGN, BTG3, TMIE, DCK, SOCS2, MRC2, UPP1, RDH14, SEC22B, PABPC1L, SLC38A11, SUCLG2, LLPH, HMGA2, WDR41, GLIPR2, POM121, S100A3, TUBA1B, HSPB3, WIPF1, ALKAL2, CXCL11, GALNT3, POMZP3, PIH1D2, FOLH1, SLC52A2, P3H2, RTCA, TLR7, MRPL13, STC1, MRPL42, FBXL7, AOPEP, KIF13B, CANT1, CCDC8, CHL1, C1orf52, PLA2G5, EEF1AKMT1, FGL2, SAA4, CXADR, SEC11C, ERMN, NAGPA, COL23A1, CSF2RB, C6orf141, OSBPL9, HOXD11, MACC1, PAQR3, ZZZ3, FAM47E, COG5, FGFBP2, SPRY2, RNASE1, GBP4, ADAM12, RBM20, BLOC1S5, PMP22, ODF2L, EPHB6, HVCN1, TMEM64, IL1R2, ESYT2, PI3, H3C7, FXYD1, PTTG1, PCDHB14, PPP1CA, CYP27B1, B3GALT1, LRP2, MMP14, FMO4, EGFR, PTMA, CASP4, MTTP, RAB29, MUL1, MINDY4, CCL11, ZBBX, LHFPL2, SSH3, HOXA3, TRPM4, ATP8B1, HTATIP2, GZMB, NFE2L1, KCNJ2, GOT2, CCDC34, CD2AP, HSD17B3, VNN1, H1-2, LTF, MBNL3, THNSL2, IFNA2, TUSC1, BIRC3, SNAPC1, ATP23, SCO2, ASCL2, FOXG1, ANXA5, CCL2, LAMA2, APOL2, PIGK, POPDC3, IFIH1, SPATA18, HOXB7, PITX1, SLC38A6, ESCO2, RAP1B, SCNN1G, SUMF2, CROT, MIER1, DDX60, AKIP1, BST1, DUS4L, HOXA6, CHSY1, PTGER4, CLDN2, C5orf46, NDUFA9, IL18, CNTNAP3, IL7R, MMP7, S100A6, IGFBP5, PCDHB7, TTC7A, PLSCR2, REEP5, C7orf57, H2AC16, RBM33, NPTX2, ZC3H11D, C4orf46, PIGC, FRAS1, MAN2A1, CDC42EP3, CDCA2, IL15, NFIL3, LANCL3, DUSP5, LY86, H2BC5, LGALS3BP, TMTC2, SLC30A7, SEMA6D, LAP3, PXDNL, SPEF2, CCL7, HOXB4, HOXA7, TPI1, RPN2, TRD, SLC15A4, SIMC1, HPS3, COBL, DYNLT5, SLC7A7, RDM1, HGF, IGF2BP3, SLC26A4, COMMD8, CXCL9, HOXD13, PMFBP1, KLHDC8A, SETD9, CCDC169, HSPBP1, PRDX6, ALG1, LDHC, SBDS, CDCA7, IFITM3, COL1A2, GNS, CBX2, SASS6, CD226, C1QTNF2, CBX8, DDIT3, IFITM1, MIGA1, RNASE2, ERICH3, TMX3, KYAT3, PAICS, PCDH8, METTL1, HOXC13, C1QTNF1, ARSD, PIP4K2C, COXFA4L3, PDGFC, ARHGAP9, CHIC2, ARHGAP18, DSEL, CCL20, ARHGAP11A, PBK, GATM, DNAI3, PLAG1, TTC23L, SLC25A13, SRP72, NUP107, RNF11, TRAF5, KCNE5, LYN, PZP, RFC4, TMTC3, IL1R1, INPP4B, SAMD9L, SRPX, GEN1, ABCA13, CYBB, ROR2, PPL, YWHAG, DDX60L, C1orf174, APOL1, HNRNPAB, PYROXD2, KCNMB3, HOXB3, IARS1, SPMIP4, CRYZ, KLHL4, MBD6, H2AC8, FAP, CSAG2, MAD2L1, CXCL1, LRRC2, PROM1, IKZF1, MCFD2, MELK, NPY5R, SHROOM3, GNG11, ACSL5, RETREG1, ENPP2, TBC1D10C, FIBIN, CHCHD7, PLSCR1, VPS50, ZNF599, SERPINB8, IGFBP7, TEKT3, MARCO, TCTN1, TMEM52B, SPAG1, TRMT9B, FMN1, SLFN12, OLR1, TMEM74, CFAP210, RPTN, ATP10D, SLC5A9, C16orf89, CCDC158, PPDPFL, DSG2, RREB1, PLIN2, FRMD4B, NMU, BPNT2, CXCL5, LRRC66, SEMA3A, GRB14, APOL4, KIF21A, TMEM150A, CDKN2C, CCNA2, PPP6R1, LAMB3, LIN28B, NUDT18, ART3, SRD5A3, C3, SP8, HOXB13, CMYA5, BNC2, SSX2IP, TNFSF14, TDO2, HOXB9, UBFD1, H1-4, COL4A6, GBP1, BBOX1, FAM110C, NIPSNAP2, LOXL4, PAPPA2, OS9, AREG, EGFL6, GOLGA8H, TNFSF4, SLC22A15, RFTN1, IGSF3, IGFBP2, DCTD, DPP4, ABCB4, GLIPR1, MACROH2A1, RTTN, RAB23, PRDM1, HOPX, TMBIM4, HIF1A, ULK4, S100A10, GRB10, ACACB, TAX1BP1, SPATA6, SMARCAL1, SLFN11, MSH2, LATS2, TANK, FAM20A, ENTREP2, G0S2, TM4SF1, LRRIQ3, H2AJ, SCN7A, NNAT, PRAC2, SPCS3, LRRC8C, MYO5C, SLC25A51, NCAPG2, VANGL1, TECPR1, PLSCR4, CDCA7L, CLDN1, DCLK1, CDH11, SNAI2, FN1, ADGRE2, AVIL, PALLD, HUS1, SIGLEC9, ZFHX3, KCNS3, EOGT, LRRC41, SOHLH2, KBTBD8, TYW1, PTGS2, ITGB8, TRAF3IP3, GPX8, H2BC17, MECOM, GBP6, FANCB, VAMP5, ERP27, SYTL5, NPY2R, ANGPT2, ARL9, DNAAF3, SNX10, PDGFD, RAB36, NFE2L3, GAPT, S100A8, HOXB5, RGS22, HOXA2, TPRG1, CFAP221, ZNF30, TSPAN2, MAGEA3, WIPI1, ADAMTS9, STAT1, DNAJC10, DLC1, VWA5B1, TSLP, CHMP4C, DSC2, OTP, TUBB2A, NIPAL2, CCNA1, GALNT11, NQO2, NOTCH3, AIDA, ITGA4, RAP2C, HSPB1, DNAI4, CYB561, PDE1C, GBP3, LIPC, CXCL3, HFE, HPS1, ARHGDIB, LNPK
Column: CIN-Suppl.6-2014-035-s004.xlsx-GSE16011_Glioma-Unnamed_2

Genes (50): ZNF707, ANKRD30B, MCRIP1, PDGFRL, MMP16, KIF12, NKX2-8, LUM, GABARAPL1, PDAP1, DPYSL3, ENAH, AREG, TEX101, FAM20C, CXCL8, ADAM9, KRT16, S100A2, GNG11, SPANXB1, ACTG2, FETUB, H4C13, MS4A3, RO60, KLK7, ASPN, CFH, LRRIQ1, ABCA12, FCAR, NHERF2, TM4SF1, MYADML2, AKNA, SPTLC1, TPH1, BPIFA2, ROBO1, CDC42BPG, RGS2, SIGLEC5, FATE1, LACRT, DCN, RASSF6, MMP1, C5orf46, ATP10A
Column: CIN-Suppl.6-2014-035-s004.xlsx-GSE17538_Colon-Unnamed_2

Genes (41): DNTTIP1, CDSN, F3, IQUB, CXCL6, CXCL8, CNN3, CFL1, RPTN, SERPINA1, GFPT2, ABHD11, SPINK6, SRPX2, RASGEF1C, PKN2, RPS2, CASD1, TAX1BP1, COL1A2, HOXA13, VPS37D, DAP, EYA4, TEDC2, H2AC16, TNMD, CYP4F8, CHID1, PAH, LCE2B, STX1A, FABP1, RPS12, UBE2I, NECTIN2, MRPL17, CXCL3, FLG2, B4GALT2, AP4M1
Column: CIN-Suppl.6-2014-035-s004.xlsx-GSE3141_Lung-Unnamed_2

Genes (427): MMP12, YEATS4, THAP8, SOX4, FXR1, NDUFA9, ADORA1, WDR45B, PMCH, SLC16A3, VBP1, SLC35B1, TMOD3, DDX49, CCNE1, CSMD3, KRT86, SMARCD2, SLC35E3, ABT1, PPFIA1, ALB, ADORA2A, POLR2H, NUP37, TRIM37, YEATS2, OCLN, CKLF, NR2F6, MIF, TOP2A, CDKN3, SAE1, AURKC, NHERF1, PPP5C, MMP1, MUCL3, PDHX, EIF4G1, TCAP, TARS1, PPP1CA, STOML2, SKAP2, GCH1, C8orf76, DVL3, TIMCC, DYNLL2, TSSK6, C4orf46, UBE2F, IMPA2, ABI3, NUDT5, ALYREF, KPNA2, EME1, KRT6A, DRAP1, GMFB, DCAF7, EIF4E, SDF2, LAPTM4B, VDAC3, NUP85, PCSK1N, PNMT, STUB1, CDK19, TM2D2, CDC6, TEX19, RAD51AP1, SLC9A2, GINS3, TENT4A, MAP7D2, MRPS7, GPS1, FIBP, FOXA3, MCM6, LRRC59, MYOG, DRC7, RAPGEFL1, CTNNBL1, ZNF250, UTP18, LRRTM1, FAM131A, METTL26, HSF1, NELFE, WDHD1, ATG101, SKIC8, GDI1, LRRC37A3, SERF1A, ZNF674, TLCD1, SACK1A, CDH8, CCNQ, PIGA, UBAC1, HOMER3, PIGS, MDM2, AKAP1, G6PD, FBXO5, ECE2, NME1, CXCL8, FOXK2, HOXC13, BABAM1, RANBP9, CCT2, EMC2, PLPBP, RAP1B, DOT1L, NPW, SLC20A2, CCNE2, ZWINT, EIF2S2, POLD4, ZBTB45, RAB3IP, TACO1, TAF9, CTTN, HAUS8, SERPINA10, SCYL2, SMUG1, CCDC34, AMZ2, PTMA, SUV39H1, TSPAN17, EPS8L2, CCDC107, DDR1, SKA2, NRM, PLEKHJ1, ASPDH, AATF, EXOSC2, DNMT1, CCDC137, CCHCR1, TRPA1, CHCHD4, RHOV, ASH2L, PIR, CDCA8, RAD51C, TALDO1, NXF3, MGAT4B, NDUFA13, NOL7, BCL2L12, UBE2W, FAM222B, ATAD2, SPAG5, SEC61A1, AMD1, TIGAR, MCUR1, CHAC1, SNRPD3, PSMD2, SQSTM1, ACTL6A, PGAP3, CENPN, RPS6KB2, SMN1, GRB7, UNC93B1, POLD1, GSDMB, DEK, DHCR7, PSMD3, GPR137C, TTI1, CMC2, PIGU, NTHL1, TMEM94, PDHA1, ASPSCR1, NOL11, PLEKHB2, PTBP3, NUFIP2, SACK1H, ATG4D, YWHAZ, NDUFS6, RAB11FIP1, LTO1, ARHGEF39, MIEN1, PRR11, LRRC45, CAMK2N2, LSM1, RAD54B, NSMCE2, TIMM17B, TCF19, PRMT1, ABCC5, NTAQ1, PARPBP, MANEAL, PITX1, SLC3A2, DCAF13, PPFIA4, ALKBH6, CCNF, GOT2, MAP6D1, STAU2, TMEM183A, EIF6, TRIM28, MIF4GD, GNPNAT1, NUSAP1, RBIS, EIF1AD, APOO, PPM1E, JPT1, MRPL58, MUS81, MRPL15, IFIT3, RSKR, APLP1, FEN1, WDR62, ADIPOR1, NAA10, TBC1D31, JPH1, GLRX2, TMSB15B, TOMM70, NAT10, SLC52A2, FAM50A, RPN1, TUBD1, ACAD9, LPAR2, CDC123, RPN2, COQ9, GATAD2A, TEDC2, RIPK4, IDH3G, DRD4, WFDC3, CLPTM1L, CBX3, LGR4, ATP5PD, ESRP1, SUPT4H1, HGS, RPL7, BROX, SHARPIN, PHB1, NUP107, INTS2, ABCF1, NR1H4, SIRT7, CIAPIN1, ELOC, KDM1B, FTSJ3, CYC1, PSMD12, MCRIP2, BRIP1, COX6B1, LPCAT1, MTDH, GAS2L3, PLXNA3, ARL5B, EIF4EBP1, SURF6, TBC1D7, BANF1, DYNLRB1, COPE, TBCB, ERO1A, ALDH8A1, FGF19, MRPL27, CMSS1, GAPDHS, SRPK3, DHTKD1, OIP5, SLC38A7, CBY3, DERL1, BRF2, EPN3, MRPL47, WDR74, GTF2H4, MCM10, TRMT10C, POLDIP2, CDC7, ANAPC11, SEC61A2, CA9, ERBB2, CDR2L, TPCN2, IYD, PSMC5, PUF60, KRT82, CFL1, NUDCD1, IRF7, PSMD8, TAF2, ALG3, TYW2, ARHGDIA, INAVA, GRINA, PCDHB8, DHX40, UCHL5, CHTF18, ADGRG1, NARF, SLC25A10, STYX, HRAS, RASSF7, PDSS1, SLC25A19, CCND1, MRPL12, TESK1, CCDC22, CNOT1, PSMA4, MACROH2A1, MED13, IFI27, NDUFB9, SLC35A2, FADD, H1-3, SAMD1, SOX2, MIS18A, GINS4, MFN1, RABIF, ARMC7, NAPSA, MAPK9, AP3M2, HAPLN4, ABTB2, TRAF4, SRSF1, BOP1, CCDC57, MRPS5, SQLE, LAGE3, AGPAT1, MROH1, DHRS13, PARL, PGP, ADAM9, RBM10, GALNT8, HOXC11, PYCR1, EXOSC4, PSMC6, GAPDH, HID1, UBA6, PRDX4, SMG8, TMEM132A, GRB2, TMEM65, HSPA13, NR2C2AP, DKC1
Column: CIN-Suppl.6-2014-035-s004.xlsx-GSE3494_Breast-Unnamed_2

Genes (75): GPX8, PLSCR4, C4orf46, TXNIP, PPP1CA, PPP2R5D, HRAS, CXCL3, HGF, SLC52A2, PTMA, MDM2, HOXC13, ACSL5, RAP1B, PITPNM1, H1-3, TTC13, FST, ASPN, CFD, RPN2, CFL1, CXCL8, DMXL1, NUP107, C5orf46, NDUFA9, CKLF, BRIP1, F13A1, TM4SF1, ANK3, HOXA4, ZWINT, AREG, DSEL, TAX1BP1, LY86, ABCA8, MRPL30, ECM2, H2AC16, COL1A2, RPTN, MMP1, CXCL6, CYB5D1, SET, TEDC2, DLC1, TTI1, CASP4, TCF4, HOXA3, DCN, PDGFD, EYA4, SKAP2, GOT2, ALPK2, OLR1, GABARAPL1, ANGPT1, S100A2, HOXA5, LGR4, GNG11, ATP5PD, FIBIN, ELP5, LUM, CFAP184, ZNF704, PAG1
Column: cin-suppl.6-2014-035.nxml--GENE_SYMBOL
Caption: specific to a given cancer type. The most commonly expressed genes are listed in **Table 3**  Genes common to the five cancer studiesIL8COL1A2ASPNMMP1RPTNS100A2PLSCR4TM4SF1LOC255130CXCL6CXCL3AREGC4orf46FSTGPX8C5orf46F13A1LY86HIST1H1DHIST1H2ALEYA4SKAP2HOXA3HOXA-AS2HOXA4HOXA5TAX1BP1HGFGNG11DLC1ANGPT1GPR172AECM2ZWINTACSL5HRASFIBINLGR4CFL1PPP1CAPDGFDCASP4NDUFA9OLR1GABARAPL1HOXC13HOTAIRRAP1BATP5HNUP107MDM2LUMDCNMIR1244–1PTMALOC441454SNORD114–3C16orf59GOT2CKLFBRIP1ABCA8ALPK2DSELC19orf48RPN2TTI1POM121L9PTXNIPTTC13MRPL30CCDC96DMXL1PPP2R5DZNF704PAG1ANK3PITPNM1SETLoC284014ZfP3C17orf81CYB5D1TCF4CFDLOC100132288LOC389834

Paper: PMC4354331
